Paper: PMC10190536
Source: Rummagene, which extracts columns of genes from supplementary tables. Genes are given as human symbols even where the study used another organism, and not in the table's order.

Column: ADVS-10-2207357-s003.xlsx-Sheet1-Table_S11_Genes_significantly_enriched_DESs_in_each_condition
Caption: DESs were identified under each condition using the hypergeometric test (p < 0.05, Table **S11**)  Supplemental Table 11  Click here for additional data file
Genes (466): PIEZO1 FAM20B RAB1A CCDC125 PSMA5 CLPX SLC35E3 ATG14 RPS19 DLGAP1 SLC12A6 IQCB1 ADAM19 ZNF101 APTX STRIP2 SFXN1 APOBEC3D TRAPPC5 SOAT1 VEZF1 OGFOD3 ABL2 COX18 CBFA2T2 DPH1 PGAM5 HEATR3 MREG MDM2 EIF2AK2 NFIC POGZ ZNF780B MCUR1 ZNF141 ATXN3 SPACA9 ZNF554 NUP43 TRAPPC4 P2RY6 REV1 LPP ZNF83 TXNDC15 CARD8 RFT1 CHTOP CUL3 ITGAE JPT1 ITGA3 ZNF527 CYB5D2 JMJD1C DAP3 KLHL27 CTSS ZNF529 RNF213 BABAM1 SSR1 AHR PRRG4 ICE2 ZNF432 ECHS1 SNTB2 UFD1 RFLNB ST6GALNAC2 UBXN4 IDH2 NDE1 NDUFV3 BDH1 ATG10 ACOX1 PACS2 ARPIN ACOT9 PLEKHG2 RASSF1 CAPN8 MCFD2 RPL14 OTUD7B SPAG9 VPS29 NUMBL SGPP2 ZSCAN2 SPN MVP CEP104 MROH1 TMEM165 DNAJC11 SSR3 POLA2 ARPC2 BCLAF3 RBBP9 TRIM38 CTSA HCLS1 ITPA PLBD2 FKBP11 KCNE3 FHL2 FCF1 METTL16 TYK2 ZNF738 GTPBP10 PMS2 FDPS WIPF2 ANKLE2 RPS25 C19orf12 CPNE1 RBM5 MED13 BTBD2 MRNIP L2HGDH HIP1 STK38 MICU1 ZXDC UBXN11 GJC1 HSPD1 NCOR1 PXMP4 PWWP3A MAN2C1 GUSB SRP9 KRAS FKBP14 TTL ACTG1 METTL2B CDC5L GTF2H3 SP110 SUMF2 OSGEPL1 ZNF844 MOV10 EMC8 WDR4 PPIH MRPL30 CALCOCO2 BICDL2 NME1-NME2 RIGI DNMT1 FITM2 UBIAD1 XPNPEP3 TRIM27 SLC12A9 AKR7A2 TM2D1 RBM28 QPCTL GOLGA3 IFNAR2 UTP14C PFDN5 SLC25A45 ABHD18 CTDSP1 MPRIP POLR3D TIMM50 NOM1 EHD4 ZBTB24 ABHD3 TATDN3 ASAP1 KIF1C PPM1K PTPRH DCLRE1C DPY19L4 FBXO34 GRAMD1A ANAPC5 C6orf132 TMOD3 CNPY2 DYNC1I2 C2CD4A SEL1L3 DNAAF10 SMYD4 H6PD RBM6 ARHGAP18 MGAT4A XAF1 GABPB2 RAB11FIP3 FOXRED2 PAPLN TRIM56 LCOR DACT3 BCL2L13 ACBD4 AP4S1 PRR11 BORCS8 LONP2 ZNF75A LRIG2 GPR4 TMEM107 FBXL20 ZNF721 TEP1 AP1S3 UPP1 CHST12 RASAL2 LYPLA1 TFDP2 DTWD2 CTSB GMDS KBTBD6 EXOG ITGB3BP UROS PIK3C2A EXOC5 CLSPN ERCC3 NASP UPF3A AJUBA NDUFS1 SMURF1 CHEK1 ERO1A KLHL11 INPP5B STEEP1 FLCN ENSA PLXDC2 SLC25A23 MELTF SOS1 MYO10 METTL8 ADAM17 ASH1L KIAA1143 SMTN PSD4 AURKA RABGEF1 KMT5B INTS6 VTI1A NOCT PCSK7 SEMA4B PCED1B ACER3 C6orf62 ATOSA GRSF1 SH2D3A ZNF566 HYCC2 PRORP NPTXR SLC67A2 DSEL C11orf58 VPS41 ZNF500 OGA TAF11 UBXN2A RPL37A LZIC TAF6 NFAM1 APOOL FAABTP ARRDC1 VSIG1 CC2D1B GNPTG SCAF11 KCNJ14 RSBN1L CCDC28A ATG12 CYP20A1 ST3GAL5 ENOSF1 DNAJC24 EIF4EBP2 MMACHC MBD3 GNE SRFBP1 NEU3 NAAA ZNF587 ARSD SLC20A2 GBP6 HIGD1A VMAC RPAIN CCL28 FBXL18 SDHAF4 HP1BP3 ANTXR2 GFOD2 NUDT22 TMED5 KIAA0930 ALDH6A1 ATP5MC2 OSTM1 KIF3A PDP2 USP15 GPN2 LYST TRAF4 TEKTIP1 TMEM170A ZCCHC2 RBMS2 UBA1 GRK3 ZC3HAV1 VHL JAK3 RILPL1 ZNF669 PAWR CAMKK2 RPL30 PEBP1 DCAF16 MTIF2 GPBP1L1 ZNF626 MRPS22 ZZZ3 PRKCSH FRG1 NPLOC4 SPRYD7 NEIL1 RBM39 GIPC1 PRKD2 MATR3 POLR2H KAT8 RAD1 VPS52 MAGT1 LRCH3 KIFC1 FOXK1 TMCO4 ANKRD10 HELZ PCDHB16 MAPK1 PHACTR4 ATAD2B POLR2J2 HPSE AAK1 PSMB2 PPP6R2 TIPE1 TIA1 XIAP ZNF329 ZNF326 CPSF7 PPP1R13L MARCHF2 TMEM220 AP5B1 ZNF576 ZNF254 SSBP1 GATD1 WDR6 ZNF43 LEPROT POLH RPS27L SYNJ2BP SLC25A3 TSC22D4 CBR4 MROH6 POLR2J3 ELP2 PVR PLD3 TTC21B TAPBP AGO3 PHAX HINT1 GNL3L COL6A2 SH3BP2 HAUS2 ICMT TIPIN RPP14 COQ4 HNRNPF LZTS2 SLC38A10 ZSCAN9 TFAM ZNF431 MRI1 FLOT2 TRIR METTL6 NSUN3 CPT1A HFE ORC2 SMU1 ZNF160 SEPTIN6 LURAP1 NDUFB1 FASTK AGMAT ACTR3 SRSF4 DFFA ZSWIM1 CCR4 GGCX PTPN14 HOOK3

Column: ADVS-10-2207357-s009.xlsx-Sheet1-Unnamed_2
Caption: these genes were confirmed to be associated with cancer progression and drug resistance (Table **S6**)  Supplemental Table 6  Click here for additional data file
Genes (17): ZNHIT3 DACT3 UPF3A EEF1AKMT2 GABPB2 KIF13A RHOA ZNF587B ATP5MC2 UTP14C TROAP SUMF2 FAM3A FDPS IL12RB1 BLCAP TMEM230

Column: ADVS-10-2207357-s005.xlsx-Sheet1-Unnamed_1
Caption: identified RNA editing‐dependent post‐transcriptional regulation triplets (DESs, miRNAs, and genes) across different conditions (Table **S10**)  Supplemental Table 10  Click here for additional data file
Genes (134): AP3S2 NOL9 ST3GAL2 GJC1 METTL16 PFAS SLC12A6 TADA2A ICE2 INPP5B UBXN7 KIF3A PIGM CEP104 CTSS MDM4 C11orf58 SPAG9 FOXRED2 PDP2 TMEM106A RAD1 MREG ARPIN METTL6 ARSD NDUFS1 SDE2 ZNF793 RNF213 ACOX1 SYAP1 LRCH3 DTWD2 NDUFV3 SLC35E1 RBBP9 AAK1 TFDP2 ZNF432 SPRYD7 PEX13 CEP78 DUSP18 XPNPEP3 L2HGDH TSLIG1 APOOL ZNF587B SMYD4 VMAC SOAT1 ZNF320 ZNF69 COX18 PGAM5 GGCX ZNF431 TPMT BSDC1 HYCC2 DESI1 SYNJ2BP ATXN3 POLR3D HEATR3 TMEM127 MAGT1 ACER3 MRI1 GOLGA3 VPS53 OSGEPL1 AHR YIPF4 RAB2B STEEP1 RBM28 SMAD9 SH3BP2 TRAF6 CLPX BPNT1 DNAL1 NOM1 DFFA CYP20A1 ZNF397 SLC35E2B LPP TXNDC15 AP1S3 GNB4 OPA3 TRIM38 FAM20B GNL3L IRAK4 SYT11 CBFA2T2 HAUS2 CFLAR TMOD3 DPY19L4 LONP2 RNF115 NOPCHAP1 TEP1 GFOD2 IFNAR2 POLH RSL1D1 MAVS AP4S1 ZSWIM1 QPCTL RPL37A STK4 AP5B1 CRCP ZNF440 XIAP LRRC57 GK5 ZNF500 TRIM56 ENAH CPT1A FBXL20 TLCD2 MGAT4A ADAM19 ZNF264 ATG14
